Paper: PMC5998840
Source: Rummagene, which extracts columns of genes from supplementary tables. Genes are given as human symbols even where the study used another organism, and not in the table's order.

Column: mmc2.xlsx-Sheet1-Fig3_Fig4-Unnamed_0
Caption: However, no obvious differences were found in expression of a typical apoptotic marker, caspase-3 (**Table S2**)  Table S2. Compiled Comparison of RNA-Seq Data Related to Figures 3 and 4 (Sheet 1), Figure 5 (Sheet 2), Figure 6 (Sheet 3), Figure S3 (Sheet 4), Figure S5 (Sheet 5), and Other Genes (Sheet 6)
Genes (16): ARR3 CNGA1 GNAT1 GNAT2 GRK7 GUCA1B GUCA1C OPN1MW OPN1SW PDE6A PDE6B PDE6C PDE6D PDE6H RCVRN RGS9

Column: mmc2.xlsx-Sheet1-Fig3_Fig4-Unnamed_1
Genes (21): ARR3 CNGA1 GNAT1 GNAT2 GRK1 GRK7 GUCA1A GUCA1B GUCA1C ID1 OPN1MW OPN1SW PDE6A PDE6B PDE6C PDE6D PDE6G PDE6H RCVRN RGS9 RHO

Column: mmc2.xlsx-Sheet2-Fig_5-Unnamed_0
Genes (307): ABHD12B ACTA2 ACTRT3 ADAMTS1 ADGRG2 ADRA2C ALDH1A3 ALG10B ALOX15 ANKRD34A ANKRD35 ANXA1 AOC3 APOE APOL1 ARC ARL4D ARR3 BEST4 BHLHE40 BMP4 BMP7 BST2 BTC C10orf105 C11orf87 C22orf15 C6orf132 C7 CA10 CA9 CACNG3 CAVIN1 CCDC80 CCN1 CD22 CD248 CD44 CDCA3 CDH1 CDH6 CDK6 CDKN2A CEACAM21 CHCHD10 CHRND CIART CLDN1 CLDN11 CLK1 COL12A1 COL14A1 COL1A1 COL26A1 COL3A1 COL6A3 COL8A1 CP CPXM2 CTSF CXCL10 CXCL12 DCLK3 DCN DCST2 DDC DDIT4 DDR2 DENND1C DLL4 DRD4 DUOX2 DUSP1 DUSP2 DUSP6 DYNLT5 ECEL1 EDNRB EGR1 EGR2 EMILIN1 EMILIN2 EMP1 ETNK2 F3 FAM153A FAM78B FAP FAR2 FBLN5 FMOD FOS FOSB FOXA1 FOXD1 FOXD2 FREM1 GABRA3 GABRB2 GABRG1 GABRG2 GALNT12 GATA2 GBP3 GDF15 GJA1 GNG12 GNGT1 GPC4 GPR158 GRIK4 GRK7 GSDMD GSTO2 GUCA1A GUCA1B GUK1 H4C16 HAPLN3 HCN1 HGF HHLA1 HMCN2 HMGN5 HOPX HOXA3 HOXA4 HOXA5 HPX HRK HSD17B2 ID1 IER2 IFITM2 IGFBP6 IGFBP7 IL1R1 IL2RG INHBB INS-IGF2 IRAK4 IRX2 JUNB KHDC4 KIAA0319 KIAA1614 KISS1R KRT18 KRT19 KRT8 LAMA2 LAMA4 LEF1 LGALS3 LHFPL2 LIX1 LMNTD2 LMOD1 LNP1 LOX LOXL4 LPAR4 LPAR6 LRP4 LRRC61 LTBP1 MAP3K5 MAPKAPK2 MARCHF11 MC4R MEGF11 MGP MLXIP MOCOS MROH5 MSX1 MT1G MT1X MXRA5 MYL9 MYOF MYOG NEK11 NEK9 NID2 NIM1K NMUR1 NPNT NPY NXNL1 OPN1MW OTOF OTX1 PAMR1 PANX2 PARP1 PAX5 PCDH15 PCDHB15 PCYT1B PDGFD PFKFB4 PFKP PGAM2 PLAT PLCXD1 PLPPR4 PLSCR1 PMEL POSTN POU2AF1 PPFIA4 PPP1R13L PROCR PRRX1 PRSS12 PRSS33 PTGIS PXMP4 QNG1 QPCT RAB17 RAB4A RAMP3 RARRES1 RASD1 RASGRP1 RASSF7 RCOR2 RDH8 RGS20 RIIAD1 ROR1 RPGR RXFP4 S100B SAMD9L SCG5 SCN9A SDC1 SEMA3D SEMA4A SEMA6C SERPINA3 SERPINE2 SHISA8 SKAP2 SLIT2 SMIM10 SMIM24 SOCS3 SOX5 SPAG4 SPARC SPARCL1 SPINK5 SPOCK3 SRL SRPRB SRPX ST8SIA5 STEAP1 STRC SULF1 SUSD4 TACSTD2 TBX5 TCEAL5 TCEAL7 TCF21 TCF24 TENT5B TFAP4 TFPI TFPI2 TGFBI TGM2 THEM4 TINAGL1 TLR4 TMBIM1 TMEM119 TMEM132D TMOD1 TNFAIP2 TNFRSF10D TP53BP2 TRH TRIM22 TUBA4A UNC13C UST VAT1L VCAM1 VWC2L WLS WT1 ZC3HAV1 ZNF132 ZNF229 ZNF506 ZNF528 ZNF540 ZNF578 ZNF596 ZNF679 ZNF717

Column: mmc2.xlsx-Sheet4-Figure_S3-Unnamed_0
Genes (6): LHX2 OTX2 PAX6 RAX SIX3 VSX2

Column: mmc2.xlsx-Sheet4-Figure_S3-Unnamed_1
Genes (7): ID1 LHX2 OTX2 PAX6 RAX SIX3 VSX2

Column: mmc2.xlsx-Sheet5-Fig_S5-Gene_symbol
Genes (12): CCNB1 CDC6 CDK1 CDKN2A E2F2 FAS IL1R1 MAD2L1 PTTG1 TNFRSF10B TNFRSF10D TNFSF10

Column: mmc2.xlsx-Sheet6-Other_genes-Unnamed_1
Genes (33): AIFM1 AIFM2 API5 AREL1 ATG12 ATG5 ATG7 ATG9A ATG9B BAD BAX BCL2 BCL2L14 BFAR CAAP1 CASP10 CASP3 CASP6 CASP7 CASP8 CASP9 CCAR1 DDIAS DDIT3 ID1 MAP1LC3A MAP1LC3B MOAP1 NAIF1 PPP1R13B SIVA1 STPG1 TP53AIP1
